Paper: PMC7813639
Gene lists read by software from the paper's tables and supplementary files (Rummagene). Names were converted to human gene symbols, whatever the organism studied; row order is not kept.

Column: v1.xml-Table_1-Pseudokinase
Genes (32): TRRAP SCYL2 RYK PXK CASK NRBP1 IRAK2 ILK ULK4 EPHB6 VRK3 KSR2 ROR2 IRAK3 EIF2AK4 PTK7 KSR1 BUB1B TRIB1 EPHA10 FAM20A SCYL3 COQ8A STYK1 TRIB3 TRIB2 TBCK SCYL1 ROR1 NRBP2 MLKL RPS6KL1

Column: v1.xml-Table_2-Pseudokinase
Genes (31): TRIB1 MLKL IRAK3 ROR2 ROR1 PAN3 GUCY2C NPR1 STK40 IRAK2 FAM20A CASK SCYL1 TRIB3 ULK4 BUB1B COQ8A EIF2AK4 KSR2 ERBB3 PEAK1 TRIB2 STKLD1 VRK3 NRBP1 ILK RYK KSR1 POMK PTK7 EPHB6
